Paper: PMC9678543
Gene lists read by software from the paper's tables and supplementary files (Rummagene). Names were converted to human gene symbols, whatever the organism studied; row order is not kept.

Column: medi-101-e29683.nxml--Metabolic_associated_gene
Caption: The results of the univariate Cox regression analysis of **1**  Seven cell cycle associated genes and corresponding coefficient valuesCENPAINCENPKIF23NUSAP1RBM14SMAD3SMC4Risk score
Genes (7): CENPA INCENP KIF23 NUSAP1 RBM14 SMAD3 SMC4
